Paper: PMC10709806
Gene lists read by software from the paper's tables and supplementary files (Rummagene). Names were converted to human gene symbols, whatever the organism studied; row order is not kept.

Column: iovs-64-15-9.nxml--Acronym
Caption: are secreted by the cell and thus do not have a defined subcellular location (**Table 4**)  The Subcellular Location and Type of the Proteins Which are Uniquely Differentially Expressed in KC or ACLGALS9FGF19PDGFBHPCAL1OSMFCARCCL13TNFRSF4EDAR
Genes (6): PDGFB, EDAR, FGF19, OSM, FCAR, HPCAL1
